Paper: PMC11297993
Gene lists read by software from the paper's tables and supplementary files (Rummagene). Names were converted to human gene symbols, whatever the organism studied; row order is not kept.

Column: 41419_2024_6957_MOESM2_ESM.xlsx-A-Differentially_expressed_genes_in_SYT13_-_MNs
Genes (313): FERD3L LMO3 TFF3 ART3 SERPINF2 MYH2 ANXA2R ESRRB PRL H3Y1 CROCC2 RPH3A HPCA CP RASAL1 ITGA8 PCDHA5 PAPPA2 PCK1 ELFN2 PACRG VSX2 CCDC198 FSTL5 OCA2 GREM2 GALNT3 KLHL14 SLC17A6 TCF15 MS4A7 CCDC68 SERPINA11 ALDH1L1 TTLL10 AQP4 MORN5 LHX5 GZMB GRIN2D HS6ST3 SELL KRT4 LRTM1 GPM6A FIBIN PTGDR2 SLC34A2 NTS EDNRB USP44 RGPD6 ZNF717 ANXA13 GALR1 KCNJ10 TRIM43 CYP2E1 CTXN3 FIBCD1 FMO2 ASGR2 CALB2 DCN PCDHA7 TSPEAR DACH2 ISM2 TYRP1 M1AP CABCOCO1 TMPRSS7 SYT13 STOML3 ELMO1 FEV LRRC71 OLIG1 C5orf58 ZXDA SNTG2 GATA3 HNF4G SCGN CFAP141 IGSF21 RIT2 MUC5AC LMX1B CYP19A1 WDR38 MYO5B WNT7A CD36 KNCN KIAA1210 C1QTNF8 SOWAHA SLFN13 MPPED2 PCDHGC4 HTR2A DNAAF1 KIF19 NDST4 RELN H2BC4 ZNF736 SOX14 SLC39A4 BTNL9 CTSF MYH8 CDHR3 CYS1 CACNG3 AOAH PI15 CCDC178 ATP1B2 RXRG GSG1L HS3ST2 PPP1R1B VSTM2B NT5C1A ITGB4 APCS SIM1 PID1 ECM2 CAPSL CFAP276 SPINK2 H1-8 FABP7 OLIG3 HLA-F ENPEP FAM9A SLC6A17 DMRT3 LCN2 LHFPL1 GRM4 PACSIN1 CTNNA3 SLC30A3 NXNL2 TAL1 PYGM IL1RAPL2 OXGR1 NEUROD2 ADGRD1 SERPINI2 HEPACAM2 AJAP1 HTR1B FGF16 TAF11L11 UBE2QL1 SP8 F5 DRD1 SLC11A1 ERVV-1 CRP PRKCB ARHGEF15 CCDC190 B3GAT2 TCP10L DNAH11 TMEM163 PDE1A CFAP52 NGEF SPHKAP TRIM43B NPIPB6 MKX BAIAP3 EPHA8 LHX3 COMT DISP3 VWA3B SCN4B LVRN GSC MYH13 VSX1 CSMD1 EBF1 SLC52A3 PENK FAAH2 LCP2 CFAP97D2 CIMIP1 RASD2 CFAP161 CIMAP1B AKAP14 ELF3 CORIN ASIC4 SERPINA1 FAM181B LRRC74B CD164L2 TXNRD2 DTHD1 PNLIP SPMIP6 GATA2 NR5A2 SPPL2C PCDHGB7 CYP2F1 SHOX2 KLK10 SAMD3 ADGB PTPRT AMH LRRC3B KIAA2012 CYP2S1 HBD ADGRF5 KLHL1 PRDM6 SYCE1 PSMB9 PECAM1 HOATZ LHX4 CFAP144 SLC32A1 KHDC3L POU6F2 ERICH3 DMRTC1B CNTN5 CNGA3 RTP5 TRIM61 DNAJB13 PUS7L CRHBP KLK4 GAD1 UTF1 ANKRD66 HOPX NLRP6 CACNA1I ERVV-2 CFAP57 STUM CRYGC BHLHE22 NKX1-2 DNAI2 HTR3A NRN1 SPARCL1 POU2F3 TCERG1L TRABD2B FUT9 PTGDS GABRB2 FOXQ1 GLRA1 GPR50 NKX3-2 CBLN1 PTPRN2 ZNF680 TBX20 FAM107A VCAM1 GC PGCKA1 ECRG4 LIN28A ODAD1 CACNA2D3 NKX1-1 CHRNA2 SAA1 RASA4 PCP4 MC4R NMBR SSTR3 TNFRSF14 NHLH2 IRAK4 KCNK13 APLN GALNT15 TACR3 DNAAF6 ACVR1C TOGARAM2 KCNC2 PRDM8 CFAP70 PKD2L1

Column: 41419_2024_6957_MOESM2_ESM.xlsx-A-Unnamed_1
Genes (312): CSMD1 CYP2S1 RELN ZNF680 TNFRSF14 STUM SLFN13 CALB2 NXNL2 ANXA2R RASAL1 RIT2 SERPINA11 CFAP57 ACVR1C SERPINF2 HOATZ DNAI2 GC CTNNA3 GAD1 GPM6A MUC5AC MYH8 MYH13 HTR3A DMRT3 PPP1R1B ARHGEF15 ELF3 KCNJ10 CCDC178 C1QTNF8 FIBIN ZXDA CIMIP1 PAPPA2 CIMAP1B VSX2 PACRG ISM2 ANKRD66 OCA2 BHLHE22 FERD3L NKX1-1 MORN5 SLC6A17 NT5C1A PCP4 EPHA8 ZNF717 CAPSL SOX14 ERICH3 ASIC4 CCDC198 HNF4G PUS7L STOML3 NDST4 POU2F3 HLA-F SLC17A6 KHDC3L PRL GSG1L SLC52A3 CFAP144 GALNT15 RGPD6 CTXN3 PGCKA1 MS4A7 ITGA8 B3GAT2 LHX3 HTR1B GSC TOGARAM2 UTF1 SPPL2C CHRNA2 SIM1 KIAA1210 DCN LMX1B TACR3 KRT4 NGEF SP8 SLC39A4 FMO2 TSPEAR GALR1 ECM2 WNT7A SPARCL1 PTGDR2 HBD ODAD1 HS6ST3 M1AP WDR38 PI15 KNCN AKAP14 CRP CYP19A1 NHLH2 FIBCD1 LRRC71 DNAAF6 BAIAP3 MYH2 TRABD2B KIAA2012 LMO3 SNTG2 ENPEP ASGR2 LCP2 SCN4B KLHL1 KCNK13 PTPRT PKD2L1 SAMD3 CACNA1I CCDC190 LRTM1 FAM107A ANXA13 PYGM CNTN5 CFAP97D2 ERVV-1 SLC32A1 CBLN1 ADGRD1 PENK RASD2 LRRC3B LCN2 EBF1 RXRG CACNA2D3 PCDHGB7 ADGB CROCC2 MYO5B COMT NKX3-2 TRIM43B ADGRF5 APCS FUT9 FAM181B FAAH2 AMH OLIG1 TCP10L SHOX2 DMRTC1B SCGN UBE2QL1 APLN SLC11A1 LIN28A HEPACAM2 IGSF21 GPR50 PECAM1 PRDM6 AQP4 CP SERPINI2 KLK4 IL1RAPL2 LHX4 SPMIP6 DISP3 SLC30A3 GATA2 TRIM43 TXNRD2 RASA4 FEV PTGDS OXGR1 CDHR3 TMEM163 TBX20 FOXQ1 LHX5 ERVV-2 ECRG4 RTP5 CYS1 VSX1 NRN1 CRYGC CD36 PACSIN1 ELMO1 LHFPL1 TCERG1L DACH2 CFAP276 ELFN2 GRM4 PTPRN2 FAM9A HPCA LVRN SPINK2 POU6F2 CORIN GLRA1 TAL1 F5 IRAK4 H1-8 PNLIP TMPRSS7 GALNT3 VWA3B CFAP141 KIF19 GATA3 MC4R DNAAF1 CTSF KLK10 KCNC2 PCDHA5 GRIN2D PCK1 EDNRB SOWAHA KLHL14 CYP2F1 CNGA3 BTNL9 PCDHGC4 FGF16 AJAP1 DNAJB13 NR5A2 GREM2 NEUROD2 USP44 VSTM2B DNAH11 PDE1A NLRP6 ART3 ITGB4 PRDM8 DTHD1 OLIG3 CCDC68 CACNG3 SAA1 TTLL10 CABCOCO1 CD164L2 PSMB9 HS3ST2 SLC34A2 C5orf58 AOAH CFAP161 FSTL5 LRRC74B ESRRB SYT13 H3Y1 CFAP52 NTS HTR2A SELL TRIM61 SERPINA1 SSTR3 DRD1 PCDHA7 TFF3 NPIPB6 ZNF736 NMBR GABRB2 GZMB PID1 TYRP1 HOPX CFAP70 ALDH1L1 PRKCB NKX1-2 RPH3A SYCE1 VCAM1 ATP1B2 CRHBP FABP7 MPPED2 SPHKAP TCF15 TAF11L11 CYP2E1 MKX

Column: 41419_2024_6957_MOESM2_ESM.xlsx-A-Unnamed_9
Genes (497): SLITRK6 TRIM38 POTEF TMPRSS9 OTP RGR CD207 NOS1 RASL11B PCDHA6 SLAMF9 C2CD4B ENG ADAMTS17 DBH PCSK6 VSIR ERBB3 SLC1A7 P2RY6 MAB21L1 TMEM156 LRRC4B CDH15 KCNK5 CD248 TNFSF13B RGS10 TREH NOS3 MOXD1 DLL3 CXCL8 BMP8B FCRLA TMEM92 ZNF667 LRRN4 ITGA11 HABP2 MGP CHRNA1 MPPED1 SLC6A2 ELOVL3 SULT1A1 CHRNA7 FOLH1 WFIKKN2 NQO1 CAV1 PAX2 ADAMTSL2 TMEM119 CPED1 ROR1 TFAP2B RABEPK UGT8 FREM1 ASB2 ALOX15 ASCL1 COL6A6 LRRC17 MMRN1 ANKRD1 HMX2 ABCC2 CNGB1 CABP7 TMPRSS15 PRLHR RASSF3 SYK SLC15A3 SCN5A MT1E CALHM5 AHR ACVRL1 PCDHGA4 CCL26 FOXD3 PLAT LYL1 ARHGDIB TNFSF15 CHADL ZFP28 SLC43A1 SRPX2 BARX1 FAM135B POSTN PTGIR GYPC THRB VWDE MXRA5 PAQR6 NRROS NIBAN1 ITGA2 COL3A1 OSGIN1 GPR17 TMEM171 PPEF1 GLI2 NPR3 GCNT3 ADGRD2 GJB2 ITGA4 TMEM233 INSM2 CDH19 UPK1B KCTD12 PRIMA1 TM4SF18 MMP1 TRPC6 STEAP3 GNG8 NIPAL4 COL15A1 FRMD1 PRDM16 PHOX2A POMC NNAT IL17B OTOF CTSC AHRR CYSLTR2 WNT10A MMP23B VWF SLC38A5 TMIGD2 CCL7 PDGFRA AKR1B10 C10orf90 ACSS1 C2CD4A LPCAT2 RHCG GDNF TNFRSF8 GLI3 HYCC1 MAP3K1 COL12A1 ZNF572 SLC2A12 ISLR COL25A1 HAND2 TLR4 CHSY3 SERPINA3 PALM2AKAP2 ALDH1A3 GLIPR1 GPHRB COL20A1 MYOG BSPRY P2RX6 SPATA31C2 MRC1 DLX2 TMC6 PLA1A LTBR PAX8 ZIC3 TBX2 PCDHGB3 EGFLAM ZSCAN1 CHRNA5 EVA1A GDF10 GARNL3 PCDHGC3 CNTNAP3C SAMD5 PCDHGA5 LHFPL2 CPB1 DOCK10 EMILIN1 FBP1 PCDHGB5 OLAH ADAMTSL5 SPINK5 TIE1 HMOX1 KIF13B VDR FGL2 ADAMTS14 DDR2 ARSL ZNF135 DLX5 HOXD9 ANGPT2 SLC16A6 ANKDD1B VIP STOM TM4SF4 MEST APOD BCAN TMEM71 TECTB S1PR5 DLX1 KCNJ5 LAPTM5 ETS1 BMP4 PTHLH RSPO1 ZNF829 ANO4 HOXD8 PHOX2B MYRF PTGS2 FAP INPP5F FOXD2 MYO1D TRIM4 FLRT1 CMTM7 PTPRR HTR1A FXYD1 MPZ TCF4 PCSK9 CUZD1 HP MSTN CRISPLD2 SPATA46 GJC3 OCSTAMP HMCN2 TFAP2A TOR4A KCNJ15 FGFBP2 NCF2 TXK ATP6V1B1 EDNRA CYP7B1 RAB7B LIPH MARVELD1 ITGA1 SMIM28 IRF6 ZNF471 PCDHA13 PLA2G4A TFEC CDKN2B PDYN FBN2 RTP4 DLG2 FGF10 AZGP1 ELK3 KCNH1 COL13A1 ZNF44 ETV1 TLX3 FLT1 NGB COL1A2 TAC3 SEMA3G ARHGAP15 CCKAR ATP10B TMEM204 PCDHA11 IFIT2 LCTL HMX3 PRRX1 LST1 LRRC61 TSPYL5 BNC1 SYPL2 KDR GALNT6 ZNF229 SRPX LEF1 TINAGL1 AMIGO2 NID1 CSPG4 RET SORCS2 NPFFR2 ABCB5 ATP6V0D2 SULT1C2 C3AR1 RASGRP3 AKR1C3 F2RL1 CARD6 ADGRG6 NRK TG FRMD6 POTEE CHRNB4 TMEM278 GPNMB EYA1 KCNQ5 DES OPRD1 SLITRK2 SUCNR1 LGI4 ADAMTS9 PTGFR HPSE HR CXCL13 ADAM33 FGL1 ENTPD3 SYNPR CXCL5 SLC14A1 COL8A1 CRYAB TLL1 RLBP1 DIPK2B KIAA1217 CRYM FOXC2 LCP1 CPA6 TRIM58 ZNF488 MOG SHISA2 HOXC6 SPOCD1 EMILIN3 GABRA2 ACTRT3 PCDHA9 SH3TC2 NMRK2 TRPV4 LOC128125816 DMRTC1 APOA1 GABRP EPAS1 SLC6A3 STRA6 EVC2 ARHGAP18 ABCB1 PMP2 MLPH MDK PIRT PLAU CAVIN3 PTPN20 WNT16 SLC39A8 LY96 WT1 KHDRBS2 GRIK3 PLA2G3 HMCN1 TECRL TWIST2 KLHDC7B IL1A FBN3 POPDC1 TNN LGI1 FXYD3 ZNF528 CGAS SLC18A2 ADGRA2 GJA5 ADAMTS4 ASS1 MYPN ITPR3 LBX2 C1QTNF1 SGCA MAG ABCA10 PCDHGB4 NR0B1 PCDHGA6 CEBPZOS EN1 QNG1 DLK1 CTHRC1 OMG ARTN CHRNA3 DKK1 COL6A3 CLEC4F SLC5A9 RARRES2 SHISA9 KCNS3 SCARA5 CMTM5 ZNF563 ARHGEF5 LAMA4 GPR146 ADAM12 HMGA2 CEACAM1 RAB17 PLP1 TMEM154 CHRFAM7A TMEM200B RAPSN FOXF1 FHDC1 HEYL OAF LTK GCGR POPDC3 SH3TC1 TANC1 SOX10 INSC ARHGEF35 BIRC7 TBX15 GDF15 AFAP1L1 RGS5 KCNN4 AFP ALDH1A1 ABCG5 PTPRJ DCT MME KLHDC7A KIAA1755 RGCC TLX2 TBX3 TRIL GCSAM P2RY2 TBC1D3E OTULINL PCDHGA3 ZNF585B CBR3

Column: 41419_2024_6957_MOESM2_ESM.xlsx-A-Unnamed_10
Genes (501): CTHRC1 SOX10 HAND2 PRDM16 AHR SCN5A TRPV4 HOXC6 ENTPD3 RGR VWDE KHDRBS2 FRMD1 EVC2 EYA1 GJC3 PLAU RGCC POTEE DES PCSK9 GARNL3 THRB LBX2 ACSS1 KCNJ5 HMCN2 MAG PRIMA1 BMP8B ARTN TLL1 CHRNA5 NPR3 CSPG4 FLT1 HABP2 GDF10 NOS3 RASL11B RSPO1 HMOX1 GJB2 FHDC1 SH3TC2 RARRES2 DLX5 TMPRSS9 TWIST2 SLITRK6 CD207 NRK SLC16A6 RAB7B HTR1A MGP AKR1C3 ROR1 ELOVL3 PCDHA9 MPPED1 TMEM204 RAB17 OPRD1 MPZ POPDC1 PAQR6 ARHGDIB S1PR5 RHCG PLP1 ANGPT2 ABCG5 NIBAN1 STRA6 SRPX FGL1 ISLR TBX2 ALDH1A1 CHSY3 SLC2A12 SCARA5 HOXD8 CMTM5 PCDHGB3 SLC39A8 DIABLO ARHGAP15 WT1 ZNF667 NCF2 FREM1 LTBR MLPH GNG8 ZNF488 MT1E FBN3 TOR4A IL17B P2RY6 TMEM154 TFAP2B PLA1A CHADL NMRK2 MARVELD1 LAMA4 TECRL KCNS3 COL6A6 KCNK5 SULT1A1 EPAS1 GCNT3 ANKRD1 RABEPK UPK1B SRPX2 GPHRB TMEM233 ENG ABCA10 FOXD2 TMEM278 IL1A GABRA2 CDH19 FOXC2 CLEC4F PTGS2 MYPN SLC18A2 HMX3 POMC ERBB3 BARX1 GDNF ZNF528 OLAH UGT8 SYPL2 GPR17 CAVIN3 AKR1B10 HMGA2 PCDHGA6 NNAT MXRA5 ACVRL1 SHISA9 SYK DLG2 MAB21L1 ETS1 COL13A1 EMILIN3 NIPAL4 PDGFRA TMIGD2 NR0B1 KLHDC7A TLX2 TRIM4 ATP6V1B1 APOD CNTNAP3C KCTD12 GLI2 RGS5 SERPINA3 SMIM28 BNC1 PTPRR CDKN2B ZIC3 HYCC1 SLC15A3 ABCB5 CEACAM1 CXCL13 LGI1 CALHM5 DLK1 ARHGEF35 TFAP2A CEP290 IFIT2 GLIPR1 CEBPZOS ETV1 ANO4 SH3TC1 ARHGEF5 TRIM38 RGS10 DLX1 ZSCAN1 C2CD4B TMEM156 PCDHGB4 SUCNR1 CARD6 PHOX2B ASB2 PDYN ADAMTSL5 BMP4 TAC3 ASCL1 COL3A1 AMIGO2 LIPH PRRX1 SLC6A3 TRIM58 KLHDC7B CXCL5 ACTRT3 DBH CTSC TMEM171 DKK1 DLL3 STOM TXK TANC1 PCDHA11 CHRNB4 PAX8 TG OSGIN1 CPA6 MAP3K1 TMEM200B GABRP VIP TRIL GRIK3 GYPC TFEC SGCA DLX2 ADAMTS14 MOXD1 ADAM33 FAM135B PCDHGB5 DCT LTK ITPR3 DMRTC1 ABCC2 ZNF135 PPEF1 CMTM7 LEF1 C3AR1 AZGP1 ITGA1 PTPN20 MYO1D NID1 NRROS FAP ABCB1 OTOF MMRN1 COL15A1 LRRC61 CPED1 GALNT6 LST1 TSPYL5 TNN ZFP28 CXCL8 ADAMTS9 TBX3 APOA1 SULT1C2 PTHLH ATP10B SPATA46 AFAP1L1 LRRC4B GPNMB C1QTNF1 ANKDD1B CGAS SLC1A7 CYSLTR2 SPOCD1 RASGRP3 KCNH1 C2CD4A BIRC7 HPSE BCAN SORCS2 SPINK5 LCTL ATP6V0D2 PCDHA6 KCNJ15 EGFLAM TBC1D3E FGL2 AFP INSM2 WNT16 GPR146 LAPTM5 LYL1 KIAA1755 ADAM12 CHRNA7 FOLH1 MYOG QNG1 OMG RLBP1 WNT10A PRLHR CCL7 ZNF471 CHRFAM7A TNFSF15 GLI3 SEMA3G EVA1A COL8A1 CD248 ITGA4 ZNF585B HEYL OTULINL F2RL1 FOXF1 SHISA2 FLRT1 PHOX2A TECTB DIPK2B TINAGL1 NGB CPB1 PTGFR EN1 PCDHGA4 IRF6 COL25A1 ZNF229 SLITRK2 TMEM119 ALDH1A3 FXYD1 FGF10 P2RX6 GJA5 TMEM92 STEAP3 KIF13B KCNN4 CHRNA1 ITGA11 SLC5A9 CHRNA3 DDR2 CRISPLD2 TMEM71 POTEF LRRN4 FGFBP2 NQO1 ADAMTSL2 ASS1 P2RY2 TREH ARL4AP5 RAPSN SLAMF9 MOG TMC6 ZNF44 SLC6A2 MYRF KCNQ5 KIAA1217 FCRLA OAF ADAMTS17 PTGIR OCSTAMP PLA2G4A FBN2 ARSL PIRT LY96 CUZD1 TCF4 PLAT RASSF3 NPFFR2 PLA2G3 PMP2 RTP4 LRRC17 CRYAB INPP5F SAMD5 MRC1 PAX2 GCGR VDR TM4SF18 CASP12 POSTN EMILIN1 FXYD3 CCKAR GCSAM TRPC6 CABP7 RET VSIR ZNF829 LHFPL2 INSC C10orf90 SLC38A5 KDR COL1A2 FBP1 COL20A1 TMPRSS15 TM4SF4 OTP SLC14A1 CBR3 ARHGAP18 TIE1 CCL26 MMP23B ADGRA2 TNFRSF8 TCEAL6 FRMD6 CAV1 HMX2 GDF15 MMP1 POPDC3 TLR4 PCDHGA3 SPATA31C2 AHRR VWF CNGB1 MEST PCSK6 ALOX15 LCP1 ITGA2 NOS1 BSPRY ZNF572 ELK3 ZNF563 CYP7B1 ADAMTS4 MSTN PCDHA13 HR PTPRJ CDH15 PCDHGC3 ADGRD2 PCDHGA5 CRYM DOCK10 HOXD9 EDNRA HMCN1 HP FOXD3 LPCAT2 TLX3 COL6A3 MDK PALM2AKAP2 LGI4 MME SYNPR ADGRG6 TNFSF13B SLC43A1 COL12A1 TBX15 WFIKKN2

Column: 41419_2024_6957_MOESM2_ESM.xlsx-C-Unnamed_1
Genes (283): ANGPT2 C2CD4A TMPRSS9 SGCA RHCG LTBR FGF10 RAPSN AZGP1 FOXC2 SULT1C2 LCTL BNC1 POTEE ARHGAP15 TLL1 PTGIR RLBP1 ARHGDIB VIP CMTM7 MEST GCSAM MMP23B CPA6 LTK FOLH1 ADAMTS9 DBH PLA1A C3AR1 HMOX1 FOXD2 PLA2G3 GDF15 CEACAM1 CLEC4F SCN5A AHRR LBX2 GJC3 SH3TC2 PRLHR ANKRD1 PIRT ADGRD2 SRPX ADGRG6 IL1A TMEM171 KLHDC7B LYL1 SHISA9 AFP TNFRSF8 IRF6 SYNPR ADAM33 GYPC EN1 TNFSF15 SLC2A12 RASL11B NOS3 TRIM38 C10orf90 TFAP2A PCSK9 EMILIN1 INSM2 CPED1 GALNT6 TMEM119 PRIMA1 SERPINA3 CHADL ATP6V0D2 FBN3 RGS10 MPZ OSGIN1 POMC COL13A1 DOCK10 FBP1 TOR4A CRYM LPCAT2 HEYL CAV1 CMTM5 FCRLA CD207 PPEF1 LAPTM5 VWDE SLITRK6 RASGRP3 TMC6 MRC1 TMEM204 S1PR5 OLAH SEMA3G SLC1A7 CNGB1 ELK3 MYRF FRMD1 NID1 DLK1 POPDC1 F2RL1 SHISA2 DDR2 TAC3 ATP6V1B1 CRYAB CHRNB4 CTSC HABP2 HMCN1 SH3TC1 ALOX15 KCNQ5 MAB21L1 SLC5A9 DLX2 ARHGEF35 PLP1 NMRK2 MGP DMRTC1 CABP7 DES SLC6A2 TBX2 P2RY6 PTHLH TFAP2B CHRNA7 APOD ERBB3 HOXD8 ITPR3 KCNK5 SLC18A2 TLX3 LST1 PAX8 MYPN MOG MYO1D THRB PAX2 COL3A1 FREM1 PTPRR CD248 TMEM71 MPPED1 SCARA5 PDYN TWIST2 COL8A1 MLPH TECTB RGR NNAT RARRES2 ELOVL3 NGB SPOCD1 RSPO1 IL17B HPSE ADAMTS14 CASP12 UGT8 BIRC7 LY96 OTP GJA5 MME HMCN2 CAVIN3 PTGS2 GPNMB HTR1A TMEM92 CHRNA3 CHSY3 STEAP3 TFEC CDH15 ADAMTS4 CCKAR TINAGL1 RAB7B NPFFR2 KCNJ15 GCGR ASB2 NPR3 KCNH1 COL25A1 COL15A1 FGFBP2 ABCB5 MAG FGL1 PAQR6 LRRN4 C1QTNF1 FOXD3 C2CD4B ABCG5 MMRN1 LIPH COL6A6 CPB1 TMEM156 KHDRBS2 POSTN POTEF COL1A2 UPK1B NIPAL4 NRROS MDK NCF2 TRPV4 SLC14A1 PMP2 ARHGEF5 SOX10 ALDH1A1 SLC15A3 LCP1 MYOG HOXD9 P2RY2 WT1 TLX2 SUCNR1 ITGA2 HP CDH19 FGL2 TNN SRPX2 CXCL13 STRA6 PCSK6 HOXC6 TMEM233 PLAU DLX1 HAND2 CHRNA1 TMEM278 HMGA2 DKK1 ENTPD3 EGFLAM GABRA2 OPRD1 RTP4 MOXD1 EVA1A GJB2 KCNJ5 KLHDC7A WFIKKN2 DLX5 COL6A3 CGAS KIF13B NRK SYK CXCL8 WNT10A ENG

Column: 41419_2024_6957_MOESM2_ESM.xlsx-F-PC_loadings_of_the_242_P53_high_confidence_targets_used_for_the_PCA_in_Figure_5A
Genes (241): IFI16 XPC E2F3 MAPK8 DUSP11 ADGRB1 MYC PLK2 CDKN1A SCN3B PRKAB1 NLRC4 BDKRB2 EI24 BCL2L1 RASSF1 DDR1 PLK1 PLK3 DUSP1 PML TENT4A HTT TNFRSF10A MAP4 POLD1 CAV1 TBXAS1 BTG3 RHOA AKT1 SERPINE1 OGG1 TP53INP1 BBC3 NOS2 TYRP1 GADD45G S100A2 PPM1J GPNMB CABLES1 TP63 RAD51 SFN HRAS TSC2 LIG1 NINJ1 EEF1A1 DDB2 ESR1 CHUK BAK1 PERP PRDM1 RRM2B ABCC1 EDN2 ATF3 BRCA2 FBLN1 E2F1 PTTG1 GSTP1 RCHY1 SLC2A1 PLAGL1 COL18A1 TGFB1 DDB1 TBC1D31 GPX1 BCL2 EZH2 THBS1 CCNK BCL3 GDF15 NFATC4 HSP90AB1 SIAH1 PDGFRB FBLN2 PAX5 TERT TP53I3 TYMS ASCC3 HIC1 ZMAT3 LITAF CASP3 ANTXR1 PYCARD HNF4A CASP10 VDR BCL2L14 PMS2 SYK FGF2 HNRNPUL1 FAS MLH1 BTG1 TP53TG5 CDH13 ALDH1A3 PTPN13 P2RX6 SH2D1A MCM7 SERTAD1 IL1B MET CASP1 VCAN FANCC SERPINB5 TRIM22 SESN2 TGFA SLC6A6 TP73 NDRG1 CDC25C PTPA SIVA1 PMAIP1 MUC2 MRPL27 CYP24A1 BTG2 MDM4 E2F7 ALOX5 DNMT1 ING1 BID PPM1D APAF1 CTSD CCNG1 CCNA2 WRN DCC TRIAP1 FRMD5 LIF MMP2 CASP6 SMPD3 ABCB1 MAD1L1 TNFRSF10C RRM1 EPCAM UBE2L3 ADA STAT1 CD82 CX3CL1 PIDD1 CCNG2 CHMP4C SSTR2 KRT8 BCL6 NME1 MSH2 TCEAL1 CDK1 CDKN1B HIPK2 CKM ELF4 EGFR BIRC5 IRF5 CHEK1 GADD45A MDM2 PCNA TNFRSF10B CHEK2 COP1 RELA INTS7 S100B PRG3 VEGFA ACTA2 NHLH2 SESN1 CCND1 FDXR PRODH IER3 DKK1 EGR1 BNIP3L RAD51B TAP1 ARID3A APCS MKI67 EPHA2 JAK2 ADGRB2 DDIT4 TCF7L2 FOS PCBP4 GHR AIFM2 FLT1 RB1 CCNA1 STAT3 RABGGTA UHRF1 BRCA1 CCNB1 PTEN KAT2B IGFBP3 STEAP3 TNFRSF10D MGMT KLK3 IGF1R CTNNB1 BAX TP53AIP1 AFP RNF144B HGF DUSP5 RPS27L PIAS3
